Gene lists read by software from the paper's tables and supplementary files (Rummagene). Names were converted to human gene symbols, whatever the organism studied; row order is not kept.

Genes (10): ETV3L, IL1B, TMEM119, CXCL8, IP6K3, CCR2, CA2, SOCS3, GFPT2, ITGA1
Column: 41467_2025_67388_MOESM1_ESM.pdf-11-Unnamed_0; 41467_2025_67388_MOESM1_ESM.pdf-11-Unnamed_1

Genes (19): CXCL1, TRAF1, TNF, ICAM1, ITGB8, EHD1, CXCL6, EBI3, LAMP3, MMP12, INHBA, SERPINE2, ZC3H12A, SRC, TNFAIP6, CCL4, IL18R1, TFPI2, PRRX1
Column: 41467_2025_67388_MOESM11_ESM.xlsx-Fig_5d-Unnamed_1; 41467_2025_67388_MOESM11_ESM.xlsx-Sup_Fig13-Unnamed_2

Paper: PMC12816596
